Paper: PMC12243722
Source: Rummagene, which extracts columns of genes from supplementary tables. Genes are given as human symbols even where the study used another organism, and not in the table's order.

Column: ADMA-37-2417885-s003.xlsx-3_mgkg_Keap1i_vs_Saline_Infarct-Table_S3_Differentially_Expressed_Genes_of_3_mg_kg_Keap1i-PLP_vs_Saline; ADMA-37-2417885-s003.xlsx-3_mgkg_Keap1i_vs_Saline_Infarct-Unnamed_1; ADMA-37-2417885-s004.xlsx-3mgkgScrambledVSaline-Table_S4_Differentially_Expressed_Genes_of_3_mg_kg_Scramble-PLP_vs_Saline; ADMA-37-2417885-s004.xlsx-3mgkgScrambledVSaline-Unnamed_1; ADMA-37-2417885-s002.xlsx-SuppTable5_AdvMaterials-Table_S5_Differentially_Expressed_Genes_of_3_mg_kg_Keap1i-PLP_vs_3_mg_kg_Scramble-PLP_Saline; and 3 more
Genes (367): ABL1 ACACB ACLY ACOX2 ACSM5 ACTA2 ACTC1 ACTN2 ACTN3 ACVRL1 ADAM12 ADAM17 ADGRE1 ADORA1 ADRB2 AGGF1 AGRN AGT AKT1 AKT2 AKT3 AMOT ANGPTL1 ANGPTL3 ANGPTL4 ARG1 ARTN ATF3 ATF6 ATP12A ATP1A4 ATP1B1 ATP1B2 ATP1B3 ATP1B4 ATP2A1 ATP2A2 ATP5F1A BCL2 BDH2 BMP2 BMP4 BMP7 BST1 BTG1 BTK CACNA1C CACNA1D CACNA2D2 CACNB2 CACNB3 CACNB4 CACNG1 CACNG4 CACNG5 CALM1 CALM2 CAMK2D CAMKK1 CAMKK2 CASP1 CASP3 CASP4 CASP6 CASP7 CASQ2 CAT CCL1 CCL11 CCL2 CCL3 CCN2 CCR1 CCR2 CCR3 CCR5 CD36 CD40 CD59 CD68 CDC42 CFLAR CHAT CHRM2 COX4I1 COX4I2 COX5B COX6A1 COX6A2 COX6B1 COX6B2 COX6C COX7A2L COX7B2 CPT1A CPT1B CREB1 CRHR2 CRTC2 CS CSF3 CTF1 CXCL1 CXCL10 CXCL2 CXCL3 CXCL6 CXCR4 DFFA DFFB DIABLO DUSP5 DYRK1A EGF EGFL7 EIF2B5 EP300 ERBB2 EREG ESR1 ESRRG FABP3 FADD FAS FASLG FASN FBP2 FBXO32 FCER1A FGF2 FH FLT4 FMN1 FOS FOXO1 FOXO3 FOXP3 FST FXYD2 G6PD GADD45A GATA3 GATA4 GJA1 GLS GLUD1 GOT1 GOT2 GPT GPT2 GSK3A GSK3B GSR GSS HEY1 HEY2 HK2 HSPA5 IDH1 IDH2 IFNG IGF1 IL10 IL12A IL13 IL17A IL1B IL1RN IL2 IL23A IL33 IL36A IL4 IL5 IL6 IL6ST IRF4 IRF5 ITGA1 ITGA2 ITGA3 ITGAV ITGB1 ITGB3 ITGB5 ITGB6 ITGB8 JDP2 JUNB KCND2 KDR KIT KLF10 KMT2A LEP LETM1 LIFR LIPE LOX LRG1 MAP2K3 MAPK1 MAPK11 MAPK12 MAPK14 MAPK8 MAPKAPK2 MCL1 MCU MDH1 MDK MEF2C MEF2D MMP1 MMP10 MMP12 MMP13 MMP14 MMP19 MMP2 MMP25 MMP28 MMP3 MMP8 MMP9 MSTN MYD88 MYEF2 MYH6 MYH7 MYH8 MYL2 MYL3 MYL4 MYOCD NF1 NFATC4 NFKB1 NKG7 NKX2-5 NOG NOL3 NOS2 NOS3 NOTCH2 NR4A1 NRG1 NRP1 NRP2 NUPR1 PAX2 PAX3 PC PDGFA PDGFB PDGFC PDHA1 PDK1 PDK2 PDK3 PDK4 PECAM1 PECR PF4 PGF PIK3CA PIK3R1 PKM PLA2G12A PLA2G5 PPARA PPARGC1A PPARGC1B PPBP PPP3CA PRKAA1 PRKAA2 PRKCA PRKCB PRKCE PRKCG PRX PTGS1 PTK2 PTN PXN RAC1 RAC2 RAF1 RHEB RHOA RNASE1 RUNX1 RYR2 S100B S1PR1 SDS SERPINE1 SHH SKI SLC2A1 SLC2A4 SLC8A1 SLC8A2 SLC8A3 SLC9A1 SLIT2 SLN SMAD2 SMAD3 SMAD4 SMAD6 SMAD7 SMO SOD1 SPHK1 STAT3 STK11 TBX20 TBX21 TBX5 TCAP TEK TGFA TGFB1 TGFB2 TGFB3 TGFBR1 TGFBR2 THBS1 TIE1 TIMP1 TIMP2 TIMP3 TIMP4 TLR2 TLR4 TNFRSF1A TNNC1 TNNI3 TNNT2 TP53 TPM1 TPM2 TPM3 TPM4 TPT1 TRAF2 TRAF3 TXNRD1 TYMP UCN3 UQCR10 UQCRB UQCRC1 UQCRC2 UQCRFS1 UQCRH UQCRQ VCAM1 VEGFA VEGFB VEGFC WARS2 WT1 XIAP YAP1
